Paper: PMC8894417
Gene lists read by software from the paper's tables and supplementary files (Rummagene). Names were converted to human gene symbols, whatever the organism studied; row order is not kept.

Column: 41467_2022_Article_28839.nxml--Genes_associated_with_chemoresistance_in_both_human_B-ALL_cell_lines_REH_RCH-AcV_ACM_MTX_p-value_cutoff_of_0_01
Caption: another subset decreased in both human B-ALL cell lines tested (Fig. 4f and Tables 1–**2**)  Genes associated with chemoresistance in both human B-ALL cell linesUpregulatedLGALS9ST3GAL6LGALSLLGALS1LGALS3BPLGALS8CD44CD69ICAM1ICAM2ICAM3ICAM4ICAM5PCDH1PCDHGC3PCDH9CDH24CDH2ITGA4ITGB1BP1
Genes (30): ARRDC4 CDNF CHRNA5 CNOT8 CRACR2A DDN EFNA3 EIF5AL1 FMNL2 GPR137C HLA-E MCMBP MYD88 ODF2L OXNAD1 PDIA5 POLR1G PPARGC1B RAD17 RCN1 RHNO1 RSPRY1 SDF2L1 SLC25A16 STAT6 TLCD1 TMEM88 TSC1 XYLT1 ZFP36L2

Column: 41467_2022_Article_28839.nxml--Unnamed_1
Genes (21): AFF4 ASTN2 C20orf204 CCDC17 CDS2 GADD45A IK LIG1 MOGS MYO5C NAIP NSMCE2 PEX19 PHLDA3 RAB15 RAN RHEB THOP1 TMEM217 TSGA10 ZFP36L1

Column: 41467_2022_Article_28839.nxml--Genes_associated_with_chemoresistance_signaling_and_adhesion_in_both_human_B-ALL_cell_lines_REH_RCH-AcV_ACM_MTX_p-value_cutoff_of_0_05
Genes (20): CD44 CD69 CDH2 CDH24 ICAM1 ICAM2 ICAM3 ICAM4 ICAM5 ITGA4 ITGB1BP1 LGALS1 LGALS3BP LGALS8 LGALS9 LGALSL PCDH1 PCDH9 PCDHGC3 ST3GAL6
